Paper: PMC2849650
Gene lists read by software from the paper's tables and supplementary files (Rummagene). Names were converted to human gene symbols, whatever the organism studied; row order is not kept.

Column: v1.xml-Table_1-Description
Genes (38): RPRM, HDAC1, PTPN6, RASSF1, ITM2B, DNMT1, DAPK1, APAF1, MGMT, CDKN2B, SOCS3, TIMP3, TCF21, SOCS1, MLNR, SNAI1, HNF1B, APC, TNFRSF10C, CYGB, GSTP1, CDKN2A, ANGPTL4, CDH1, RUNX3, WNT4, CDH13, TNFRSF10D, RARB, UCP2, HIF1A, COL1A1, RRAD, SYK, TMEFF2, IL6, CADM1, PYCARD
